Paper: PMC6098099
Gene lists read by software from the paper's tables and supplementary files (Rummagene). Names were converted to human gene symbols, whatever the organism studied; row order is not kept.

Column: 41467_2018_5748_MOESM10_ESM.xlsx-Supplementary_Data_7-Unnamed_1
Caption: KD (mean, n = 3) for ten targeted mutations in HNRNPH SRBS (Supplementary Data **8**)  Supplementary Data 7
Genes (188): ACIN1, ACO1, ADAR, ALYREF, ASCL1, BCAS2, BUB3, BUD13, BUD31, CACTIN, CD2BP2, CDC40, CDC5L, CDK10, CDK12, CELF1, CELF2, CELF4, CELF5, CELF6, CFAP20, CHERP, CMTR1, CPEB4, CPSF6, CRNKL1, CTNNBL1, CWC15, CWC22, DAZAP1, DBR1, DDX17, DDX28, DDX39B, DDX41, DDX5, DEK, DHX16, DHX38, DHX8, DHX9, DNAJC8, EFTUD2, EIF4A3, ELAVL2, ERI1, ESRP1, ESRP2, EWSR1, EXOSC4, EZH2, F2, FMR1, FUS, G3BP2, GRSF1, HDAC1, HNRNPA0, HNRNPA1, HNRNPA2B1, HNRNPA3, HNRNPC, HNRNPD, HNRNPDL, HNRNPF, HNRNPH1, HNRNPH2, HNRNPH3, HNRNPK, HNRNPL, HTATSF1, IFIH1, IGF2BP3, IK, ILF2, ILF3, ISY1, KAT5, KHDRBS1, KHSRP, LIN28A, LSM2, LSM4, LSM6, LUC7L3, MBD2, MBNL1, NONO, NOSIP, NOVA1, NOVA2, NSRP1, NUDT21, NXF1, OAS1, PAXBP1, PCBP1, PCBP2, PHC1, PIWIL1, PLRG1, PPIE, PPIH, PPIL3, PQBP1, PRPF18, PRPF19, PRPF31, PRPF4, PRPF6, PRPF8, PTBP1, PTBP2, PUF60, QKI, RBFOX1, RBFOX2, RBM17, RBM22, RBM24, RBM25, RBM39, RBM5, RBM6, RBMX, RC3H1, RIGI, RNPS1, RPS6KA5, SAMD4A, SART1, SF1, SF3A2, SF3A3, SF3B1, SF3B3, SF3B6, SFPQ, SLU7, SMARCA4, SMNDC1, SMU1, SNRNP40, SNRNP70, SNRPA, SNRPB2, SNRPC, SNRPD1, SNRPD2, SNRPD3, SNRPE, SNRPF, SNU13, SNW1, SPEN, SRP14, SRP19, SRP54, SRP68, SRRM2, SRSF1, SRSF11, SRSF2, SRSF3, SRSF5, SRSF6, SRSF7, SRSF9, SSB, TARDBP, TCERG1, TFIP11, TIA1, TIAL1, TRA2B, TRIR, U2AF2, U2SURP, WBP11, WTAP, XAB2, XPO5, YBX1, YTHDC1, ZFP36, ZNF207, ZNF346, ZRANB2
